Gene lists read by software from the paper's tables and supplementary files (Rummagene). Names were converted to human gene symbols, whatever the organism studied; row order is not kept.

Genes (22): ANGPT1, BAD, CCDC50, DMXL1, EPHA6, FLNA, FOXJ2, GGA2, HEG1, HSD17B4, IFT43, KCTD2, KIT, NECAP1, PIK3CA, PRPSAP1, SMOC1, SRSF5, TKTL1, TNFAIP8, TTLL5, UBE4B
Column: mmc6.xlsx-Table_S5-Unnamed_1
Caption: also had more than one partner in the same or different human tumor types (**Table S5**)  Table S5. Cross-species comparison of fusion genes, related to Figure 3The germline gene fusion (GGF) associate gene is colored red

Paper: PMC10777377
